Source: Rummagene, which extracts columns of genes from supplementary tables. Genes are given as human symbols even where the study used another organism, and not in the table's order.

Genes (6): USP8, ITCH, LZTR1, UBE2T, UBE2A, LRSAM1
Column: ijms-21-03036.nxml--Gene
Caption: mutations of E3 ligases or DUBs could contribute to the development of genetic disorders (**Table 1**)  Genetic diseases associated with genes regulating monoubiquitination. Short list of substrates modified by the indicated E2 conjugating enzymes, E3 ligases, and ubiquitin hydrolases (DUBs) are shown, together with the indication of the modulated cellular functions and the type of mutations detected in patientsUBE2AParkin or PARK2UBE2TPHD FINGER E3 ubiquitin ligaseRING E3 ubiquitin ligaseLRSAM1USP8LZTR1ITCH

Paper: PMC7246618
